Paper: PMC7993272
Source: Rummagene, which extracts columns of genes from supplementary tables. Genes are given as human symbols even where the study used another organism, and not in the table's order.

Column: CTS-14-518-s005.xlsx-Sheet1-Table_S3_Gene_lists_used_for_in_silico_network_analysis
Caption: were comparatively enriched using the ToppGene suite and ToppCluster. 25 , 26 See Table **S3**  Table S3  Click here for additional data file
Genes (83): ACAA1, ACADL, ACADM, ACOX1, ACOX2, ACOX3, ACSL1, ACSL3, ACSL4, ACSL5, ACSL6, ADIPOQ, ANGPTL4, AOC2, APOA1, APOA2, APOA5, APOC3, AQP7, CD36, CPT1A, CPT1B, CPT1C, CPT2, CYP27A1, CYP4A11, CYP4A22, CYP7A1, CYP8B1, DBI, EHHADH, FABP1, FABP2, FABP3, FABP4, FABP5, FABP6, FABP7, FADS2, GK, GK2, HMGCS2, ILK, LEP, LPL, ME1, MMP1, NR1H3, OLR1, PCK1, PCK2, PDPK1, PLIN1, PLTP, PPARA, PPARD, PPARG, RETN, RXRA, RXRB, RXRG, SCD, SCD5, SCP2, SLC27A1, SLC27A2, SLC27A4, SLC27A5, SLC27A6, SLC2A1, SLC2A4, SLC5A1, SLC5A10, SLC5A11, SLC5A2, SLC5A3, SLC5A4, SLC5A9, SORBS1, TMPRSS11D, UBC, UCP1, UCP2

Column: CTS-14-518-s005.xlsx-Sheet1-Unnamed_1
Caption: were comparatively enriched using the ToppGene suite and ToppCluster. 25 , 26 See Table **S3**  Table S3  Click here for additional data file
Genes (194): ABCC6, ACVRL1, ADAM17, ADIPOQ, AGGF1, ALDOB, APC, ATP7A, B3GNT6, BCAS2, BLOC1S3, BMPR1A, BRD8, CD209, CD36, CEBPB, CEP350, CHD7, CNOT1, COPS5, CREBBP, CTC1, CTNNB1, CXCR4, CYP2C9, CYP7B1, DNTTIP2, DRD2, DTNBP1, EDF1, ENG, EP300, EPCAM, ESR1, ESR2, EZH2, F2, F5, F9, FABP1, FAH, FERMT3, FES, FFAR2, FGA, FGB, FHOD1, FOXO1, FOXP3, GADD45B, GADD45G, GJA4, GRHL3, GRIP1, HDAC1, HDAC3, HDAC4, HELZ2, HLA-A, HLA-B, HMGA1, HPS1, HPS3, HPS4, HPS5, HPS6, HSD3B7, IL10RA, IL18, IL2, IL6ST, ITGA2B, ITGAV, ITGB3, JAK2, JMJD1C, KAT5, KCTD13, KDM4C, KIF1A, KIT, KITLG, KLF4, LBR, LEP, LRIF1, MAFF, MAP3K8, MAPK1, MAPK8, MECP2, MED1, MED24, MGAT2, MLH1, MPG, MSH2, MSH6, MSX2, MUC3A, MVK, MYD88, MYH9, NCOA1, NCOA2, NCOA3, NCOA4, NCOA6, NCOR1, NCOR2, NFATC1, NFE2L2, NFKBIB, NLK, NLRP6, NR0B1, NR0B2, NR2E3, NRIP1, PCK2, PDGFRA, PGLYRP1, PGLYRP2, PGLYRP3, PGLYRP4, PIAS1, PLOD1, PML, PMS2, POU1F1, PPARA, PPARG, PPARGC1A, PRKCSH, PRMT2, PTEN, RAD54L2, RANBP9, RB1, RETN, RHBDF2, ROBO4, RUNX1T1, RXRA, RXRB, RXRG, SDHB, SDHC, SDHD, SEC63, SERPINH1, SETDB1, SLC12A2, SLC5A1, SLC5A2, SLC5A4, SMAD4, SMARCB1, SMARCD3, SNAP29, SP1, STK11, SUMO1, SVIL, SYT1, TBXAS1, TEK, TFAP2A, TLN1, TLR4, TNFAIP3, TNP1, TNXB, TP73, TRIM24, TRIP4, TSC1, TSC2, UCP2, VIPR1, VKORC1, VWF, WAS, XYLT1, XYLT2, ZBTB20, ZBTB3, ZBTB5, ZBTB9, ZFP36L2, ZNF385A, ZNF496, ZNHIT3, ZSCAN1

Column: CTS-14-518-s005.xlsx-Sheet1-Unnamed_6
Caption: were comparatively enriched using the ToppGene suite and ToppCluster. 25 , 26 See Table **S3**  Table S3  Click here for additional data file
Genes (69): ACVRL1, ADIPOQ, AGGF1, APC, APEX1, APOE, BCAR1, BLOC1S6, BMPR1A, CAV1, CBS, CCL2, CHRD, CHRM3, CHRM5, CRK, CTH, CTNNB1, CXCR4, DDAH1, ECE1, EDNRB, ENG, ESR2, FES, FGA, GFAP, GJA4, GNAQ, GPSM1, GUCY1A1, GUCY1B1, IL6, IRS1, IRS2, ITGA2B, ITGB3, KCNJ2, KCNN4, NOS3, NOX1, NPR1, P2RX4, PDC, PECAM1, PLOD3, POMT1, PRKG1, PROS1, PSEN1, PTCH1, PTEN, PTGER2, PTK2B, PTPRM, RAMP1, RORA, SHC1, SMAD4, SMAD6, SMTNL1, SPP1, TEK, TNF, TRPC4, VEGFA, VHL, VIM, VWF

Column: CTS-14-518-s005.xlsx-Sheet1-Unnamed_7
Caption: were comparatively enriched using the ToppGene suite and ToppCluster. 25 , 26 See Table **S3**  Table S3  Click here for additional data file
Genes (41): ACVRL1, APC, APOE, AQP3, BMPR1A, CTNNB1, CXCR4, DRD2, FERMT3, FES, FFAR2, FGA, FOXP3, GJA4, GNAQ, GRHL3, IL18, IL2, IL6, IL6ST, ITGA2B, ITGAV, ITGB3, MGAT2, MUC2, NFATC1, PROS1, PTEN, RUNX1T1, SLC12A2, SMAD4, SMARCB1, TEK, TLN1, TLR4, TNF, TNFAIP3, TP73, VEGFA, ZFP36L2, ZNF385A

Column: CTS-14-518-s005.xlsx-Sheet1-Unnamed_8
Caption: were comparatively enriched using the ToppGene suite and ToppCluster. 25 , 26 See Table **S3**  Table S3  Click here for additional data file
Genes (239): ABCG5, ADD1, ADD2, ADD3, AHSP, ALAS2, ALOX15, ANAPC2, ANK1, APC, APOE, ARF6, ARHGAP1, ARID4A, ATF2, ATF4, ATM, BAK1, BIN3, BLM, BMI1, BNIP3L, BUB1, C1GALT1, C3, CBFA2T3, CBY1, CCNA1, CCND1, CCND2, CCNE1, CD59, CDK5RAP2, CLEC1B, COL4A1, CP, CREBBP, CTSG, DAP3, DFFB, DIAPH1, DICER1, DIDO1, DKC1, DMTN, DNASE2, E2F4, E2F6, EDARADD, EGR1, EIF2AK1, ENG, EP300, EP400, EPAS1, EPB41, EPB42, EPO, EPOR, ERCC2, ERF, ERG, ESR2, ETV6, EXOC6, FASLG, FBN1, FCER1G, FCGR1A, FCGR2A, FCGR2B, FECH, FERMT3, FGFRL1, FLI1, FLVCR1, FN1, FOXO3, FOXP3, FSHR, G6PD, GATA1, GATA2, GIMAP5, HBA2, HBB, HBZ, HCK, HEPH, HFE, HJV, HK1, HLA-DQB1, HLX, HMOX1, HPRT1, HYAL2, IFNAR1, IGF2BP1, IKZF1, IL10, IL2, IL2RA, IL2RB, IL6ST, INHA, INHBA, ITGA2B, ITGB1, ITGB3, JAK2, JARID2, KIT, KITLG, KLF1, KLF2, KMT2A, KRAS, L3MBTL3, LAMA4, LAT, LCAT, LDHA, LGMN, LHX2, LIG1, LMO2, LYN, MAFG, MAN2A1, MAP2K4, MAPK14, MDM2, MDM4, MED24, MEOX2, MGAT1, MGAT2, MPL, MPV17, MYB, MYCN, MYO1E, NCKAP1L, NCOR1, NEK1, NFATC1, NFATC3, NFE2, NFE2L1, NFE2L2, NFKB2, NFKBIA, NKX2-5, NME1, NME2, NOTCH1, NPHP3, NPM1, NPRL3, NR4A1, OSMR, PBX1, PDGFB, PDGFRB, PGM3, PICALM, PKLR, PKNOX1, POLG, POU2F1, PRDX1, PRDX2, PRKAA1, PRKG1, PTCH2, PTGS2, PTPN2, PTPRJ, RAD50, RAF1, RB1, RC3H1, RUNX1, RUNX2, SCARB1, SENP1, SGPL1, SH2B3, SIPA1, SLC11A2, SLC20A1, SLC25A19, SLC40A1, SLC4A1, SLC7A1, SNAI2, SOD2, SP3, SPI1, SPTA1, SPTB, SRPK2, SSBP2, STAT5A, STAT5B, STEAP3, TAL1, TCEA1, TF, TFR2, TFRC, TG, TIPARP, TMOD1, TMPRSS6, TNFRSF11A, TNFSF11, TNIP1, TPI1, TRAF6, TSHR, TSPAN33, TTC7A, TULP3, TXNRD2, UNC13D, UROS, USP18, VDR, VEGFA, WDR1, WWOX, XBP1, XPA, ZC3H12A, ZFP36L1, ZFP36L2, ZFPM1

Column: CTS-14-518-s005.xlsx-Sheet1-Unnamed_9
Caption: were comparatively enriched using the ToppGene suite and ToppCluster. 25 , 26 See Table **S3**  Table S3  Click here for additional data file
Genes (83): ADRA2A, ANO6, ANXA2, APOE, APOH, ARFGEF1, CAPN3, CASK, CAV1, CD34, CD36, CPB2, CYP4F12, CYP4F2, EDN1, F11, F12, F2, F2R, F2RL1, F3, F7, FAP, FCER1G, FGF2, FOXA2, FOXC2, GNA11, GP1BA, GP5, HBEGF, HIF1A, HPSE, HRAS, HRG, KANK1, KLKB1, KNG1, KRT1, LYN, MYLK, MYOD1, NFE2L2, NOS3, PDGFA, PDGFB, PDGFRA, PDPN, PLAT, PLAU, PLAUR, PLEK, PLG, PLPP3, PRKCA, PRKCD, PRKCE, PRKCQ, PRKG1, PROC, PROS1, SELP, SERPINB2, SERPINE1, SERPINE2, SERPINF2, SERPING1, SMAD3, SOX15, SYK, TEC, THBD, THBS1, TLR4, TMPRSS6, TNFAIP3, TSPAN8, TTN, USF1, VEGFA, VEGFB, VIL1, VTN
